Paper: PMC12681906
Source: Rummagene, which extracts columns of genes from supplementary tables. Genes are given as human symbols even where the study used another organism, and not in the table's order.

Column: mmc4.xlsx-Human_protein_abundance-Gene_name
Genes (1554): VAPA COL18A1 TACC3 HACL2 DYNC1H1 ARHGEF2 PTPN11 TPR SRSF3 BANF1 S100A16 RO60 MYO18A AP1G1 SEMA6B CRELD2 HSPA4 PRRC2C RPL12 DHX9 FKBP5 CSRP1 SUCLG1 RPS3A RPA1 RPL9 UBE2Z UBE2V1 FTO POTEE IFIT5 DHX8 COMMD4 ZFR PSAP HSPA8 FN1 NONO LARP1 ARHGAP26 CAPZA1 HSPG2 SDF2L1 H3C6 HSPA9 CADM4 RTN4 IDH2 ITPA STRN3 RBBP7 SULT2B1 ANLN RDH11 NDUFS5 SRI PLS3 TBC1D15 FLII MYL12B HDGF ENO1 IQGAP1 TGM2 RPS6 EEA1 SCARB2 ACP1 ATP6V0D1 RBM14 PLAA PEX19 PSMC3 U2AF1 PSMB2 VCP MED30 NID1 ATP2B4 SSRP1 FSCN1 PBDC1 UQCRHL RPL28 CAP1 THBS1 DCHS1 LYAR UCHL1 GPC4 BRIX1 STK38 RPL32 KIFBP POGLUT3 ANPEP PSMD11 TALDO1 TM9SF2 EXOSC3 GNB1 AKR1C3 UBA52 EEF1A1 ASPM RAC1 EMC1 UQCRC1 FXR1 ZW10 DDX5 SART1 C1QTNF5 NUP133 RPS23 CTSZ BPNT1 ENDOD1 AKR1C2 VDAC2 FAM120A YWHAE CAPNS1 NUBP1 RAB35 SBDS TWF2 ATP2A2 PSME3 PYGB UBA1 KIF2A SPTBN2 CTSL PRMT3 LRRC59 CFI CCDC25 SCARA3 LAMA5 TUBB4B ATP5PB CNTNAP1 NIBAN2 DNM2 XRCC5 UBA3 FKBP4 NOP2 TACC1 TACO1 NARS1 CYB5R1 SNRPG PCBP1 AARS1 RPL36 SLFN5 CLU GCN1 HNRNPDL RBMS1 DSP LPCAT1 FNDC3B ENO2 RPS12 SAMM50 SPARC HNRNPM LSM7 CBL GTF3C1 PGK1 TMOD3 PCGF5 SDHA NES ESM1 DPYSL3 NUP205 CCT7 INTS13 CTNNA2 CSRP2 PKM CCT5 P4HB MYOF GFPT1 TAOK2 ITGA2 CCT2 ARSB GALNT2 RPL23 AP2B1 AKR1C1 HSPH1 RPS4X API5 WDR74 CKMT1A HLA-C PLAUR MYO5B SERBP1 NUDT5 NAA50 SAMHD1 MGST1 TFAM ADAM10 RPS8 PNMA2 FASN CYC1 SUPT5H RPL18 PRDX5 TOMM34 MCAM CNN2 FGB WDR77 MSH6 SLC27A4 RPL7 DPYSL2 HBE1 EPRS1 TMPO ECHS1 CGGBP1 EEF1B2 SCYL1 MON1B CD81 SORT1 GNB2 RPL10A TIMM8A CKMT1B P4HA1 COL4A3 PDIA6 HNRNPA3 GALK1 PLIN3 PSMA4 GHITM EFTUD2 RPL30 DLD HDAC2 ATP6V1B2 PGD DNAJA2 SIAE VDAC3 TNFRSF10A CBX3 CTTN RNPEP ACIN1 ATP5F1A BGN DPM3 NOP16 SLC25A4 FAF2 ENAH UPF1 NVL H3C4 MRTO4 PRPS2 SOD1 NUP37 FBLN1 MANF PDE12 DNMT1 H3C13 TNFRSF10C LSM4 DKC1 TRAF2 NAP1L1 MATN2 DARS1 KRT7 CTSB KIF23 ATIC C7 PCYOX1 DUT CAD APLP2 LYPLA1 CCT6A PLEC P3H3 RPS16 HAT1 KLC2 MESD PPP2CA IPO7 PCK2 CCN1 CKAP4 RPN2 GARS1 PPA1 PSMD4 AGFG1 SF3B3 NDUFA5 GAR1 PABPC4 COPS6 DIAPH2 TIMCC RCC2 PSME1 GRIK4 ADSS2 ACADVL VPS4B LANCL2 EMC8 STUB1 PLAT HARS1 CPNE2 IGF2BP1 RPL7A GIMAP7 GCSH AKR1B10 H3C15 LTA4H PRDX2 ETF1 MRPL21 SOCS2 CD151 SEC13 FBLIM1 ARPC1A CENPB SSU72 STOML2 AKAP1 PPP1CA PSMC4 POLR3B IL18 TUBB4A PLVAP UBE2D3 TXN PPIL1 PFAS NPLOC4 IPO5 GC RPN1 PXDN ANP32B PSMC2 WDHD1 SERPINA1 CPNE3 PTPRG GSTK1 NUDC CPSF6 NTMT1 PMPCA USP34 UPP1 COPB2 THOC3 CACYBP BRK1 EXOSC7 HNRNPL LIG1 IGF2BP3 NAA15 CAPRIN1 PSMA7 PSMG1 KHK VDAC1 ACTRT1 QTRT2 ATP1A1 CTSC SMYD5 CPT2 NUP98 RBM28 MAPK1 RECK ANP32E HSP90AA1 CALR RPE EPHA2 ERO1A NUP210 ALDH1A3 CAND1 GLRX3 TES FARSB CLIC4 LGALS3 CNPY4 IPO9 AP3B1 CGNL1 RRS1 HMCN1 HP FASTKD5 YWHAG CBX5 CDC5L EXOSC5 HSPA1A DLAT UPF3B SF3B1 ENO3 HNRNPUL1 PMVK HPRT1 CHCHD2 DNAJC3 SLC25A3 RPS11 SRSF1 TF SLC25A22 GPC1 AFDN OLA1 LDHB PRKAR1A LUC7L AFAP1L2 STAB1 NDUFB7 CSDE1 ACAT1 SMARCA5 DDAH1 JTB NHSL1 CDK4 TUBA1B LEMD2 ARPC4 CZIB ATP5F1E HAS1 ELMO1 RHOA ARHGAP17 RPL15 ALDH9A1 SFXN1 H3C7 ZYX HNRNPH1 RAD50 KLC4 IREB2 ERP29 CD93 STING1 KYNU TGFBR2 OGA LCP1 PRPF19 VASP HSPD1 PRKDC ZFPL1 LOXL2 DDX18 TRIM28 COPB1 DNAJC7 DHX37 FBN1 USP5 CKB FBL TXLNA RPL37 RAB32 RAC3 H3C10 CRABP2 LRRC47 DHX16 RPS28 TUBA1A TAOK1 SRPK2 EXOSC6 CSNK2B GPKOW VPS35 TBC1D4 NOP56 SRP68 TTR RPP30 EIF4EBP1 ANXA1 SYP DDB1 POLR2B GSTP1 TARDBP MRPL50 MED23 ITGAV SH3GL1 WARS1 HADHA WDR1 C1QBP AP2A2 CENPV PHKB UQCRC2 PROCR ALCAM PSMD12 SNRNP200 AHNAK SAFB2 TUBB GANAB PGAM5 CDC50A ADGRE5 HTRA1 LMNB1 GSTM3 SARS1 PPA2 P4HA2 NAP1L4 CORO1C TAGLN2 MCMBP ADAR FLRT2 PGAM1 PEA15 RPL4 ACTR3 AIMP2 PGM3 ARCN1 NPM1 RSRC2 TARS1 SHISA2 NDUFAF8 GMPR AIFM1 PRDX3 TSFM CFL1 TBCD STIP1 HMGB1 H3-3B HCFC1 EZHIP LUC7L2 GTF2I SRSF9 WASL TFPI RPS21 PGRMC1 DEFA3 GRWD1 KDR RHOB ICAM1 KLC1 CKAP5 ALB PFN1 RNASE4 UBE2M DCUN1D5 TMEM87A TIE1 RPP40 SAE1 PYGL EIF3K CUL4A RPL11 NFKB2 CS PFKL OAT THOP1 COL4A1 NPC1 SNAPIN PABPC1 PA2G4 PRKRA RRBP1 CNKSR2 GPHN BNC1 DDX20 SQOR MYL6B ACTR2 PSMC1 ALAD GYS1 HADH RPL24 AHSG KPNA1 EEF1A2 CAST STAMBP RHOG HPF1 DHRS1 ACACA NOSIP GSN PIGT EIF4A2 MCM5 EXOSC8 STAT1 TAPBPL DHCR24 DDX19A ATP5PO MMP2 RAB21 EXOC8 HHIP RHOQ PURB MARS1 TIMM50 CHD3 MYH10 PPP4R3B F11R MAVS GRPEL1 ZC3H15 PPP6R3 S100A2 SINHCAF EGLN1 NOL6 RPL3 DDX6 ALDOC N4BP2 PRC1 PPIA GAPDH MRPS6 TRAP1 TUBB2A IARS1 MRPS25 MTCH2 PPP2R5D EIF3B CCL14 XRCC6 DYSF RPA2 PODXL PRDX4 TOR4A HUWE1 CRIP2 TMEM26 MRPS18A IGFBP2 TOP2A MBNL2 MIA3 CMC4 RAB1A KIAA2013 YARS1 SPR MRC2 BRAT1 GOT2 STT3A MYL6 CRKL CPLX2 APEX1 HSPA6 SMCHD1 SRRT ITGB1 PLG MAP1B DDTL USP9X RPA3 IARS2 MAT2A FANCD2 UBE2N GNG12 DAZAP1 SMAD3 ADAMTS4 POFUT1 ANXA11 STAM2 MCM3 CES1 MYH3 GPRIN1 RPL8 NME2 EIF3A NIFK POLR1E RPL14 NCKAP1 MSN PAMR1 GNB4 NAGK CHORDC1 CALCRL INSR PRMT5 POGLUT2 LAP3 UNC45A COPG2 RAC2 MACROH2A1 TXNRD1 HMGCS1 PFN2 KHSRP NCAPG2 ADGRG6 TRIAP1 SND1 ACLY CACNA2D1 RFC1 TIMM13 EIF4G1 PSPH KAT8 SNRNP40 HMGCL RPSA ATP6V1G1 RCC1 XRN2 HNRNPH2 CNTROB DRAP1 PSMA5 EIF4A1 NUP43 RRP1 C4A EDC4 PFKM GLG1 IGFBP5 CLEC3B MAPRE1 NIP7 CBR3 CTNND1 TXNDC5 POLA2 PSMB5 POTEJ ATXN7L3B EGFR NPM3 CLEC14A PSMC5 KIF14 H3C14 PRDX1 FHL3 DRG1 INF2 S100A8 RAE1 FERMT3 H3C2 RPL13A PEPD TBC1D13 ERLEC1 HNRNPC BSG CNOT12 PLOD1 RPL34 KPNA6 HNRNPA1 GGT5 PTGR3 ADPGK KRT17 TFPI2 GLO1 YWHAH APRT ALDH18A1 SMN1 CBFB TRIM25 AKR1A1 RPS2 YWHAZ WNK1 MT1X GLUD1 SNRPB COPS5 CD44 PGK2 PTX3 PSMB1 C8orf33 CRIP1 CTHRC1 NCBP1 PHF5A RAB3GAP1 MRPL11 PLXND1 HNRNPD SEC61B POTEI RTCB PUF60 S100A11 MBOAT7 YWHAB TEK MYH9 GJA1 MCM7 QPRT ACAT2 ZNF185 RPS29 SNRPD3 GRHPR TPD52L2 BTF3 KPNA2 NDUFS6 THBD CIAPIN1 SLK UBE2V2 PRPF38A HINT1 TIMM10B PAFAH1B3 GALNT1 ITGB4 ACTN1 DYNLL1 DNAJB11 APPL1 UAP1 ALDH1A1 GORASP2 DSG1 NOP10 HSPA1B FLNC MAP2K2 THOC6 RACGAP1 ERP44 RPLP0 SSB RUVBL1 DHRS2 POLD3 ANP32A RPS20 DBNL HMCES PEBP1 SNRPF TTF2 DNPEP U2SURP RACK1 NOTCH2 MAK16 IGF2BP2 NIF3L1 WDR3 PYCR2 RAN SPON1 EIF1AX ITGB5 CSNK2A2 PPIB PM20D2 RPLP1 PSMB6 IGF2 SPTBN1 PDLIM1 CABYR SLC3A2 UGGT1 HSD17B10 CSK LAS1L PSIP1 ALDH3A1 PAF1 LSM2 SFPQ UTP4 SF3A3 GIMAP1 TMED1 NAGA TBCB RBP4 TM9SF3 PHF6 PSAT1 ABCE1 PPIAL4A A2M AHCY H3C3 CKAP2 ATXN10 PDXK UBA2 HCCS KRT81 MDH2 NAXE HNRNPF BAZ1B FBLN2 DLST RPS3 GMPS ACTR1B EFEMP1 EXOC2 GAK ABRACL DPP9 FKBP10 NTPCR HIBCH TIMM9 S100A10 IGFBP4 DNAJB4 TYW1B RPL6 GART GNAI2 BZW1 MRPL53 MCM6 CUTA BAG3 DFFA NCDN CTSS DTYMK LETM1 OCIAD2 THUMPD1 PTGS1 SMAD2 PTGFRN ANXA7 DHX30 PACSIN2 HNRNPA2B1 APOH RHOC MSH2 H3C1 SEC62 AHCYL1 EIF5B PPP2CB SLC39A13 EIF4H ARF3 SLC25A24 AP2M1 TP53BP1 PBK CSE1L RPS15A HSD17B12 ITGA6 SEC23A PCDH17 PBRM1 CUL9 CD59 PRPF6 SPOUT1 DHX15 FAH KDELR1 PCNA G6PD ACO1 ZNF234 MRPS5 EWSR1 DNAJA1 CTCF MVP ITGA5 RB1 ECI2 FHL2 USP14 MVD CHCHD3 NANS PHPT1 MYBBP1A NCSTN NASP ATP1B3 AAMP HPCA CSTF1 ZNF618 MIX23 HINT2 PRMT1 RARS1 HTRA3 PGP NEU1 LARS1 CMAS SUSD5 MCTS1 RPS27A DDX39A CAT PRSS23 CIAO1 RPS25 CCDC47 DECR1 AKAP12 ATP5F1C TSPAN3 PPM1G MTPAP TNPO3 PAXX COX5B SF1 NEK9 IL17D SNX5 VIM PTK7 UQCRH ANAPC7 FKBP9 KARS1 PPP1CB FLNB H3C8 TUBA8 MAP4 ANXA2 SRPRB NME1 EIF2A MIS18A VARS1 MIF USP7 TUBA1C SERPINF2 EEF1G DDAH2 POLR1A RANGAP1 MID1 ZFAND6 RPL37A CD99 ADA ZNRD2 GIMAP8 PTPRF IGF2R CNBP ATG3 HNRNPH3 PPP2R5A NINL TNPO1 PSMD2 FLOT1 ZFP91 TUBB8 GGCT EIF2B1 RAD21 RNF114 PNP RAB3D CPD IFI16 XPO1 SYNCRIP SNAI3 GLOD4 SLC25A6 CLTA ACOT7 DDX1 PITRM1 SRSF7 PYCR1 TST ATP1B1 EML5 MOB4 PAFAH1B2 PSMD6 KPNB1 PRKAR2A NDUFS2 NT5E LAMP2 ATP13A1 CCT3 FUBP3 DSTN ANXA5 KIF5B UGDH COMTD1 TK1 COXFA4 RANBP2 HNRNPK PAICS ACTG1 ITGA3 CCAR2 STRAP ZDHHC5 JAK1 APMAP MMS19 HSP90B1 CNPY2 AKR1B1 BOP1 NSDHL COMT DDX39B EIF3D TUBA4A IGFBP7 OGDH IPO4 POLR1D PON2 CANX GNL3 AP2A1 SH3PXD2B STOM DDX50 HSPBP1 CNTN1 NT5DC1 NCAPG SUGP2 EIF4EBP2 PDIA5 ENG EIF5A SH3PXD2A PLBD2 DDX21 DOK2 LAMP1 TCP1 SF3A2 MCM4 TANC1 TSLIG3B ACTBL2 DIPK2A TIMP1 CCT4 VAT1 CCN3 SQSTM1 ANXA6 GPAA1 PRCP RBM17 ACAD9 ACTN4 FAM20B FEN1 ZNF804A WDR43 ALG9 EIF2B3 RFC3 POLR1G CFL2 PARP1 TOP1 NNT ITGAL STX7 CASP8 ELOB ETFB PURA NCAPD2 PCBP2 CORO1B PAIP1 VWF EEF2 UBE2I ROMO1 GSTO1 ZBED4 LRP1 SMU1 XPO5 LMAN2L CNDP2 NDUFA8 PDLIM7 CNPY3 IRF2BP2 GCLM ARIH1 CDC42BPA RRP1B MMP14 OXCT1 SYPL1 CSTB CMBL PSMA6 NAMPT ZC3HAV1 NLN CXXC1 COTL1 DCTN2 SRP9 SAP18 PCMT1 MTPN XPO7 HYOU1 SERPINH1 PRPF4 MRM3 ADAM15 C3 OGT ALDH2 ESYT1 IDH1 P3H1 YWHAQ CCN2 ARPC2 HSPA5 ASPH ASS1 LRPPRC TMTC3 SF3A1 SLC25A5 NUCLEOLIN EIF3H GSR TKT PRPF38B PPP1CC PRIM2 CAPN2 SUGT1 GDI2 CDC42 RECQL PARP2 OAS3 EPN1 RPL22 PPP6C LRRFIP1 GLRX ADH5 EXOSC9 CD46 SMC2 ABHD10 CTNNA1 HNRNPR THSD4 AGRN PPP1R10 SASS6 C5 CPE GNAI1 HSP90AB1 PIAS1 PLAU SEL1L COL4A2 RAB7A PPIF POLR2H SNRPD2 SCRN1 ALDH7A1 RPL5 RNH1 LAMC1 SMC3 NDRG1 ADRM1 HTATSF1 ETFA RPS5 MAIP1 SGSH TPI1 COPA G3BP1 TMED2 ADD3 MAPK3 CTNNBL1 SHMT2 TIGAR SKP1 PGM1 KRT1 EHD3 ACOT9 C5orf22 FKBP3 H3-3A UBE2O TUFM NUMA1 MFAP2 NUTF2 TLN1 FUBP1 PECAM1 PAPSS2 TTC1 TMED10 ESD ARF4 SF3B5 SLC1A5 PLXNB2 RBM39 TP53 TUBB6 SEC24D EIF2S3 FAHD2A VCL SEC61A1 BRD4 CFH TIMM10 EIF5 MKI67 RPL27A LASP1 NUDCD1 COPG1 PEAR1 MYO1B SMS NOC2L MMRN2 JAM3 ATP2A3 ST13 NSUN2 BOLA2 CASP3 PALLD PIN4 PTGES CAPN1 FKBP1A EHD2 FLNA COA7 H3C12 LMNA TOMM70 RTRAF FABP5 PPP2R1A SNX1 PCBP3 AGPS LGALS1 AFP BDH1 JUP RAB18 IMPDH2 GOLGA3 PDCD2L VNN2 COL3A1 LACTB2 PHC2 CRELD1 STXBP1 RSL1D1 PSMD1 CCT8 LYZ SGPP1 KIN PPP6R1 PFKP CDC37 RPS26 BLVRA TXNRD2 TPP2 IL33 BUD31 MEOX2 EMG1 IL6ST ENTPD1 PRPF8 TINAGL1 PXN H3C11 PDCD6IP RFC5 ZNHIT3 EIF3CL SPTLC1 SEC23IP LTF SNRPC GLUL PPP2R5C PAPSS1 PRPS1 MCM2 NOP58 GSPT1 EIF6 EGFL7 EIF2S1 TRIM47 EIF2S2 MGST3 MINPP1 GDI1 MACROD1 LGMN UBQLN4 PARK7 CHD1 RBBP4 RNASEH2A EDC3 SAR1A PSMC6 TOR1AIP2 ANXA4 U2AF2 CLIC1 PDIA3 ISCU BTAF1 PRDX6 KRR1 NFATC4 RPL18A GLS SMN2
